Paper: PMC3071550
Source: Rummagene, which extracts columns of genes from supplementary tables. Genes are given as human symbols even where the study used another organism, and not in the table's order.

Column: ukmss-34438.nxml--CANDIDATE_GENE
Genes (6): IL12A IL12RB2 IRF5 MMEL1 ORMDL3 SPIB

Column: ukmss-34438.nxml--CANDIDATE
Genes (10): CD80 CLEC16A CXCR5 DENND1B IL7R NFKB1 RAD51B STAT4 TAB1 TNFRSF1A
